Paper: PMC9051052
Source: Rummagene, which extracts columns of genes from supplementary tables. Genes are given as human symbols even where the study used another organism, and not in the table's order.

Column: RA-010-D0RA00127A.nxml--Unnamed_0
Caption: 2. The changes in extracellular histones correlated with the changes in MPO and LDH (**Table 2**)  Correlation of extracellular histones with various variables in patients undergoing lung transplantationaMPOLDHIL-1βIL-6IL-10IL-17AIL-18TNF-α
Genes (5): IL10, IL17A, IL18, IL6, MPO
